Paper: PMC12292523
Source: Rummagene, which extracts columns of genes from supplementary tables. Genes are given as human symbols even where the study used another organism, and not in the table's order.

Column: biomolecules-15-00958.nxml-Table_4-Symbol
Genes (7): AGT, GABRB2, GSTO1, GSTP1, HAPLN1, NQO1, PI4KA
